Paper: PMC4514471
Source: Rummagene, which extracts columns of genes from supplementary tables. Genes are given as human symbols even where the study used another organism, and not in the table's order.

Column: pone.0133896.pdf-1-Unnamed_0
Genes (6): ERBB2, TDG, TENM1, TET1, TET2, TET3
